Paper: PMC7416228
Source: Rummagene, which extracts columns of genes from supplementary tables. Genes are given as human symbols even where the study used another organism, and not in the table's order.

Column: CDTP2020-9397109.nxml--Pathway_regulator
Caption: patients (versus placebo, p value = 2.4 × 10−10, z − score = −2.1) (**Table 1**)  Apabetalone downregulates transcriptional targets of inflammatory mediators in the CAD patient plasma as predicted by IPA® “canonical pathway” and “upstream regulators” analysisAPR signalingLPSIL-6IFNGOSMIL1ANFKB1
Genes (6): IFNG, IL1A, IL6, IRF6, NFKB1, OSM
